Paper: PMC8122573
Gene lists read by software from the paper's tables and supplementary files (Rummagene). Names were converted to human gene symbols, whatever the organism studied; row order is not kept.

Column: 12906_2021_Article_3311.nxml--Target
Caption: carried out molecular docking analysis on the five identified ingredients and 9 hub targets. **2**  The binding energy between targets and molecularsC2C3IGF1RMMP9SRCKITEGFR
Genes (7): C2 C3 EGFR IGF1R KIT MMP9 SRC

Column: 12906_2021_3311_MOESM1_ESM.docx-1-Target
Caption: One hundred eleven kinds of component were identified by LC-MS (Table S**1**)  Additional file 1: Figure S1. LC-MS identify main ingredient. Table S1. Identified ingredient through LC-MS. Table S2. Batch information of each herbs of herbs. Table S3. The ingredient of herbs. Table S4. Overlap targets between TCMID and PharmMapper. Table S5. Enriched GO items about immune system process of the predicted targets. Table S6. Enriched GO items about molecular function of the predicted targets. Table S7. Enriched KEGG pathway of the predicted targets
Genes (104): ACADM ACHE ACP3 ACR ACTA1 ACVR2B ADAM17 ADAM33 ADH5 ADK AHCY AKR1B1 AKR1C1 AKR1C2 AKR1C3 AKT1 ALB ALDH2 ALOX12 AMD1 AMY1A AMY2A ANG APRT AR AURKA AZGP1 B3GAT1 BACE1 BCAT2 BCHE BHMT C8A CA2 CASP1 CASP3 CCND1 CD209 CDK2 CES1 CFB CFD CHAT CHIT1 CMA1 CPSF3 CSNK2A1 CTSL CTSS CUL5 CYP2A13 CYP2C9 DCK DHFR DHODH DHRS4 DPP4 EGFR ELANE EPHA2 ERCC1 ESR1 ESR2 F10 F2 F7 FABP1 FABP2 FABP3 FABP4 FCGRT FDPS FGA FKBP1B GALE GALK1 GALM GBA1 GCK GLTP GNPDA1 GP1BA GSK3B IGF1R IYD LIFR LYZ MB ME1 NCOA3 NLGN1 NOTCH1 NR3C2 PARP1 PMM1 PMP2 RBP4 RHO SH3BGRL SULT2A1 THTPA TLR1 TP53 UEVLD

Column: 12906_2021_3311_MOESM1_ESM.docx-1-Target_1
Genes (104): ACE ADH1B APCS APOA2 ARF1 BLVRB BMP7 C8G CASP7 CAT CCNT1 CPB1 CTSD CTSG CYP2C8 DAPK1 F11 FABP5 FABP7 FCAR FGFR2 GC GSR GSTP1 GSTT2B HAGH HEXB HINT1 HMGCR HMOX1 HSD11B1 HSD17B1 HSP90AA1 IL2 IMPA1 IMPDH1 IMPDH2 INSR KDR KIT LCN2 LDHB LGALS2 LGALS3 LGALS7 LTA4H MAN1B1 MAOB MAP2K1 MAPK1 MAPK14 MAPK8 MIF MME MMP1 MMP9 NOS2 NOS3 NPR3 NQO1 NQO2 NR1I2 NR3C1 NT5M NUDT9 PCK1 PDE5A PGF PGR PIK3CG PIM1 PKLR PLA2G10 PLA2G2A PLAU PLK1 PNP PPARA PPARG PPP5C PRKACA PTPN1 PTPN11 PYGL RARA RARB REG1A REN RHOA RNASE3 RTN4R RXRA S100A9 SELP SERPINA1 SOD2 SRC SULT1E1 TGM2 TPI1 TTR UCK2 VDR YARS1

Column: 12906_2021_3311_MOESM1_ESM.docx-1-Target_2
Genes (104): ACE2 ACO1 ACOT12 ADA ADORA2A AGT AKR1C4 ALDH9A1 ALOX15 AOC3 APEX1 B2M BCKDHA C3 C5 CA14 CD1B CEL CLCNKA CLEC4M CPA1 CPB2 CPO CREBBP CRKL DDC DDX39B DPYD ECE1 EGF ERBB2 FCGR2A FGG FOLH1 G6PD GALNT1 GGPS1 GLO1 GM2A GMPS GRIK1 GRIK2 GRIN3A GRIN3B GSTZ1 GYG1 GZMB HBA1 HEBP1 HEXA HK2 HLA-B HLA-DRB1 HLA-G HMGCS1 IDH2 IL5 IL6ST KLK3 LDHA LDHC LPA LTF MAN2B1 MAOA MAPK9 MASP2 MDH2 MMP2 MPO NAGK NGLY1 NME2 NR1I3 PA2G4 PCSK1 PDX1 PLG PNLIP PNLIPRP1 PSAP PTGR2 PTGS1 PTGS2 PTH QPCT RAC1 RBP1 RBP2 RFK S100A8 S100B SELE SERPINC1 SERPING1 SIN3A SULT1A1 TF THBS1 TOP2A TRDMT1 TRIM21 UMPS YAP1

Column: 12906_2021_3311_MOESM1_ESM.docx-1-Target_3
Genes (101): AANAT ADH6 ADSL AGA AKR7A2 AKR7A3 ALDH1A2 ALDH3A1 ANXA1 APP ARF6 BCAT1 BCL2A1 C2 CANX CASQ2 CD2 CDH2 CFTR CGA CHI3L1 CHIA CNP CP CPA4 CPOX CS CSF2RB CTNNB1 CYP2E1 CYP7A1 DCC DDAH1 DNMT1 DPP6 EFNA1 EIF4EBP1 EIF4G1 ENO1 EXTL2 F5 FN1 FZD8 GALK2 GCNT1 GLUL GPX3 GRIN1 GRIN2A GRM7 HBB HLA-A HYAL1 IDH1 IGF2R IL10 IL1B IMPA2 INS ITGAV ITGB2 KIRREL3 KITLG MAN1A1 MDH1 MIOX NCF2 NEO1 NFATC1 NME3 NME4 NOS1 NUDT5 ODC1 PCK2 PDF PIP PLA2G1B PNPT1 PPY PRKCB PTGDS PTPRD PTPRM PYGM RAC3 RBKS RBP5 RELA RNASE1 RTN4IP1 S100A12 SEMA4D SERPINA5 SIRT3 STEAP3 SULT1B1 THBS2 TRPM7 TXNRD1 VEGFA

Column: 12906_2021_3311_MOESM2_ESM.xlsx-Sheet1-Target
Caption: database and defined as predicted formula targets, including C2, MMP2, MMP9, VEGFA (Table S4, **supplementary data**)  Additional file 2. Targets information of YQCP
Genes (413): AANAT ACADM ACE ACE2 ACHE ACO1 ACOT12 ACP3 ACR ACTA1 ACVR2B ADA ADAM17 ADAM33 ADH1B ADH5 ADH6 ADK ADORA2A ADSL AGA AGT AHCY AKR1B1 AKR1C1 AKR1C2 AKR1C3 AKR1C4 AKR7A2 AKR7A3 AKT1 ALB ALDH1A2 ALDH2 ALDH3A1 ALDH9A1 ALOX12 ALOX15 AMD1 AMY1A AMY2A ANG ANXA1 AOC3 APCS APEX1 APOA2 APP APRT AR ARF1 ARF6 AURKA AZGP1 B2M B3GAT1 BACE1 BCAT1 BCAT2 BCHE BCKDHA BCL2A1 BHMT BLVRB BMP7 C2 C3 C5 C8A C8G CA14 CA2 CANX CASP1 CASP3 CASP7 CASQ2 CAT CCND1 CCNT1 CD1B CD2 CD209 CDH2 CDK2 CEL CES1 CFB CFD CFTR CGA CHAT CHI3L1 CHIA CHIT1 CLCNKA CLEC4M CMA1 CNP CP CPA1 CPA4 CPB1 CPB2 CPO CPOX CPSF3 CREBBP CRKL CS CSF2RB CSNK2A1 CTNNB1 CTSD CTSG CTSL CTSS CUL5 CYP2A13 CYP2C8 CYP2C9 CYP2E1 CYP7A1 DAPK1 DCC DCK DDAH1 DDC DDX39B DHFR DHODH DHRS4 DNMT1 DPP4 DPP6 DPYD ECE1 EFNA1 EGF EGFR EIF4EBP1 EIF4G1 ELANE ENO1 EPHA2 ERBB2 ERCC1 ESR1 ESR2 EXTL2 F10 F11 F2 F5 F7 FABP1 FABP2 FABP3 FABP4 FABP5 FABP7 FCAR FCGR2A FCGRT FDPS FGA FGFR2 FGG FKBP1B FN1 FOLH1 FZD8 G6PD GALE GALK1 GALK2 GALM GALNT1 GBA1 GC GCK GCNT1 GGPS1 GLO1 GLTP GLUL GM2A GMPS GNPDA1 GP1BA GPX3 GRIK1 GRIK2 GRIN1 GRIN2A GRIN3A GRIN3B GRM7 GSK3B GSR GSTP1 GSTT2B GSTZ1 GYG1 GZMB HAGH HBA1 HBB HEBP1 HEXA HEXB HINT1 HK2 HLA-A HLA-B HLA-DRB1 HLA-G HMGCR HMGCS1 HMOX1 HSD11B1 HSD17B1 HSP90AA1 HYAL1 IDH1 IDH2 IGF1R IGF2R IL10 IL1B IL2 IL5 IL6ST IMPA1 IMPA2 IMPDH1 IMPDH2 INS INSR ITGAV ITGB2 IYD KDR KIRREL3 KIT KITLG KLK3 LCN2 LDHA LDHB LDHC LGALS2 LGALS3 LGALS7 LIFR LPA LTA4H LTF LYZ MAN1A1 MAN1B1 MAN2B1 MAOA MAOB MAP2K1 MAPK1 MAPK14 MAPK8 MAPK9 MASP2 MB MDH1 MDH2 ME1 MIF MIOX MME MMP1 MMP2 MMP9 MPO NAGK NCF2 NCOA3 NEO1 NFATC1 NGLY1 NLGN1 NME2 NME3 NME4 NOS1 NOS2 NOS3 NOTCH1 NPR3 NQO1 NQO2 NR1I2 NR1I3 NR3C1 NR3C2 NT5M NUDT5 NUDT9 ODC1 PA2G4 PARP1 PCK1 PCK2 PCSK1 PDE5A PDF PDX1 PGF PGR PIK3CG PIM1 PIP PKLR PLA2G10 PLA2G1B PLA2G2A PLAU PLG PLK1 PMM1 PMP2 PNLIP PNLIPRP1 PNP PNPT1 PPARA PPARG PPP5C PPY PRKACA PRKCB PSAP PTGDS PTGR2 PTGS1 PTGS2 PTH PTPN1 PTPN11 PTPRD PTPRM PYGL PYGM QPCT RAC1 RAC3 RARA RARB RBKS RBP1 RBP2 RBP4 RBP5 REG1A RELA REN RFK RHO RHOA RNASE1 RNASE3 RTN4IP1 RTN4R RXRA S100A12 S100A8 S100A9 S100B SELE SELP SEMA4D SERPINA1 SERPINA5 SERPINC1 SERPING1 SH3BGRL SIN3A SIRT3 SOD2 SRC STEAP3 SULT1A1 SULT1B1 SULT1E1 SULT2A1 TF TGM2 THBS1 THBS2 THTPA TLR1 TOP2A TP53 TPI1 TRDMT1 TRIM21 TRPM7 TTR TXNRD1 UCK2 UEVLD UMPS VDR VEGFA YAP1 YARS1
